Paper: PMC11210318
Source: Rummagene, which extracts columns of genes from supplementary tables. Genes are given as human symbols even where the study used another organism, and not in the table's order.

Column: Table_3.XLSX-Sheet1-Unnamed_9
Genes (582): AARS2, ABCB6, ABHD18, ABHD3, ABHD4, ACTG2, ACTL6B, ACTR5, ACVR2A, ADSS1, AGFG2, AGPAT2, AGRP, AKAP5, AKT1, ALDH1L1, ALKAL1, ALMS1, ALOX12, ANKAR, ANKIB1, ANKRD63, ANKZF1, ANOS1, ANP32B, ANP32E, AP3B2, APH1A, API5, APOD, ARF6, ARFGEF3, ARL4D, ARMC7, ASGR1, ASGR2, ASNSD1, ASXL2, ATAD1, ATG9A, ATP5PD, ATP6V0D1, ATP8B1, B3GNT7, BAG5, BCL6B, BDH1, BEND6, BICRA, BIN2, BRCA1, BRF1, BTAF1, BTBD6, BTF3, BUB1B, C2CD4C, CA14, CALD1, CAMTA1, CAPN11, CASP2, CATSPER2, CCL28, CCNE2, CCNI, CCNL1, CDC16, CDC42EP2, CDC42SE2, CDC50A, CDC5L, CDKN2AIP, CDPF1, CDR2L, CELA1, CELF3, CEPT1, CHAMP1, CHD2, CIART, CIRSR, CKB, CKMT1A, CLCN1, CLDN15, CLXN, CMYA5, CNBP, CNPPD1, COA8, COL12A1, COL26A1, COL4A5, COPG1, COPG2, COPS5, CORO2A, CPEB1, CRKL, CRYL1, CRYZL1, CSMD1, CT55, CTCF, CTDSPL2, CTIF, CXXC1, DACH1, DAD1, DCTN6, DENND2D, DGUOK, DIPK1B, DISP2, DLC1, DLG2, DLGAP1, DNAAF2, DNAJB2, DNAJB4, DNAJB5, DNAJC28, DONSON, DPF2, DPY19L4, DRAM2, DRC5, DSEL, DST, DTNA, DTNB, DUSP11, DYNLT2B, EBF2, EBF4, EBP, EEFSEC, EGFL7, EHD2, EIF3J, ELL3, ELOB, EN2, EPHA1, EPHB4, EPO, ERCC4, ERMAP, ERP29, EZR, FABP3, FADS6, FAM131B, FAM221B, FANCG, FBXO24, FBXO45, FECH, FGFBP3, FHL1, FILIP1, FIS1, FITM2, FLYWCH1, FLYWCH2, FOXD1, FOXE1, FREM2, FRMD4A, FRMD8, FSD2, FUBP1, GALNT6, GART, GASK1B, GATAD1, GDAP1L1, GDAP2, GDF7, GDPD1, GIGYF1, GIPC2, GJB2, GJB6, GLB1L, GLCE, GLI4, GOLIM4, GOLM2, GPIHBP1, GPR155, GPR158, GRIN3A, GRM7, GTF2A1L, HACE1, HEBP2, HECTD4, HECW2, HEMGN, HID1, HINT1, HIVEP2, HIVEP3, HMCES, HMGCS1, HNRNPK, HOMER1, HOMER2, HRCT1, HS1BP3, HSD11B2, HSP90AB1, HSPA2, HSPA4L, HSPB3, HTR1D, IDH3B, IFT22, IFT88, IGSF5, ING2, INPP5J, INSIG1, INTS8, INTU, IQGAP1, ITSN1, IVD, IYD, JPH2, JPT1, KBTBD12, KCNIP4, KCNRG, KCTD2, KCTD8, KDM1A, KIF27, KLF15, KLHDC1, KLHDC2, KLHL31, KNSTRN, KPTN, KREMEN2, LACTBL1, LAPTM4B, LARP1B, LCTL, LDAH, LEKR1, LEP, LEPROTL1, LETM1, LIMK2, LINGO4, LIPE, LRCH4, LRR1, LRRC1, LRRC36, LRRC69, LTBP3, LY6E, LY6H, LYPD6, LYPLAL1, LYRM7, MAGED1, MAMLD1, MAP1A, MAP2K1, MAP6D1, MAPRE2, MATN2, MBD1, MBOAT4, MCMDC2, MDGA2, MEST, MFSD8, MGAT2, MIB1, MIER2, MIGA1, MMADHC, MOSPD3, MPC1, MRPL32, MRPL33, MRPL58, MRPL9, MRPS21, MRTFB, MTHFD1, MTM1, MTUS2, MYLK3, MYO5B, NAA25, NANS, NAPA, NARS1, NAT16, NAT8, NBR1, NEGR1, NEMF, NEXN, NFKBIE, NHEJ1, NHLRC3, NHSL1, NIM1K, NKAIN1, NMB, NMUR1, NNT, NOA1, NOP56, NOTCH1, NOVA1, NSD2, NT5C, NUCLEOLIN, NUDT14, OAZ3, OLA1, ORC4, ORMDL1, OSER1, OSGEPL1, OTOP2, OTOP3, OTUD6B, OTUD7A, P2RY1, P3H1, PAIP1, PAK6, PAPSS2, PAQR4, PARL, PATJ, PATZ1, PCOLCE, PCP4, PDE9A, PDIA3, PER3, PEX1, PGAP4, PGK1, PHF24, PIGO, PIK3C2G, PIK3IP1, PIP4P2, PKMYT1, PLA2G3, PLCB2, PLK4, PLOD3, PLPP2, PMS1, PNPLA4, POLE2, POLR2B, POMP, POP7, PORCN, PPARA, PPIF, PPIP5K1, PPP1R13B, PPP1R16B, PPP1R2, PPP1R21, PPP1R36, PPP1R42, PPP2R2A, PPP2R5E, PPP3R2, PROSER1, PRPF3, PRR18, PRSS33, PSMA2, PTEN, PTPRN, R3HDML, RAB7A, RASA3, RBKS, RBM3, RERE, RETREG2, RGMA, RHPN1, RIIAD1, RIN2, RIPOR1, RMI1, RNASEK, RNF168, RNF185, RNF20, RORC, RPL36AL, RPL4, RPN1, RPRD2, RPS29, RPS6KA2, RSPH3, RTL8C, RUVBL1, RWDD4, RYBP, SAP25, SARAF, SCN8A, SCRN3, SCYL1, SDHAF3, SDK2, SEC11A, SEC14L1, SEC61A1, SERINC2, SERPINI1, SFT2D1, SGMS1, SGPP1, SH3BGRL2, SHC2, SIVA1, SIX2, SIX3, SLBP, SLC16A11, SLC16A5, SLC23A3, SLC24A3, SLC25A31, SLC25A45, SLC29A1, SLC2A1, SLC32A1, SLC35B2, SLC37A1, SLC41A3, SLC46A3, SLC4A1AP, SLC4A8, SLC8A2, SLC8A3, SLCO3A1, SMARCAL1, SMCO1, SNAPC5, SND1, SNRNP40, SNX14, SNX18, SNX27, SON, SOX4, SP9, SPATA31F3, SPATS1, SPMAP2, SPRYD7, SPSB1, SRRM2, STAMBP, STK16, STOML2, STOML3, STON1, STRC, SUGCT, SUPT7L, SUV39H1, SVBP, SYNCRIP, SYNJ2BP, TACC3, TAF9B, TAGAP, TAS2R60, TBC1D25, TCF24, TDRKH, TENT2, TEX22, TFR2, TGIF1, TIGD3, TIPIN, TM4SF19, TMC2, TMEM106A, TMEM116, TMEM129, TMEM139, TMEM140, TMEM144, TMEM151B, TMEM178B, TMEM267, TMEM50B, TMEM63B, TMEM8B, TNKS2, TOP1MT, TP53BP1, TP53INP1, TPPP3, TPRKB, TRAFD1, TRIM13, TRIM14, TRIM27, TRMO, TRMT61A, TRMT9B, TSC22D1, TSGA13, TTC17, TTC38, UBE3A, UBXN7, UGT8, ULBP3, UPF3A, UROC1, USH1G, USP33, USP46, UTS2, VAMP3, VCP, WAS, WDR13, WDR3, WDR53, WDR73, WDR89, WDR91, WHAMM, WSCD1, XRCC3, YEATS2, YPEL2, ZAN, ZBTB1, ZBTB20, ZBTB25, ZBTB35, ZCCHC17, ZCCHC24, ZDHHC1, ZFAND2B, ZFAT, ZFP41, ZFYVE21, ZMAT4, ZMIZ1, ZNF311, ZNF451, ZNF541, ZNF691, ZNF696, ZNF774, ZNHIT1, ZSCAN2, ZWILCH, ZXDC, ZYX

Column: Table_6.XLSX-Sheet1-Unnamed_5
Genes (34): AGRP, ANKDD1B, ANO7, ATF7IP2, CCER1, CEBPE, CGA, DNAH8, GLP2R, GNRHR, HOXD9, IL12RB1, KLRF1, KRT14, KRT6A, LAMB4, LMNTD2, LYPD3, MEIS2, MLNR, NKX2-5, NPY, PIK3C2G, PRSS38, PRSS50, PXT1, RNASE13, SACK1F, SPINK9, SPTBN5, TCL1A, TGM6, TRARG1, TRIM71
